Paper: PMC7329542
Gene lists read by software from the paper's tables and supplementary files (Rummagene). Names were converted to human gene symbols, whatever the organism studied; row order is not kept.

Column: 13059_2020_Article_2058.nxml--Gene
Caption: immediately stained for immunohistochemistry. Cells were blocked/permeabilised with 1% Donkey serum in PBS + 0.**3**  Antibodies used for immunostainingRUNX1CD43CDH5CD44VIMENTIN
Genes (19): CDH5, CDK1, CDK2, CDK4, CDK6, GATA1, GATA2, GFI1, KLF1, LMO2, MEIS1, MYB, PECAM1, RB1, RPLP0, RUNX1, SPI1, TAL1, VWF
